Paper: PMC3109727
Gene lists read by software from the paper's tables and supplementary files (Rummagene). Names were converted to human gene symbols, whatever the organism studied; row order is not kept.

Column: v1.xml-Table_1-CATEGORY
Genes (34): TCF3, LEFTY1, KLF4, CDX2, NODAL, CDH1, KIT, GRB2, KRT18, GATA2, LEFTY2, BMP4, FBXO15, NANOG, CTNNB1, LIN28A, HEY2, ZIC3, NES, KRT8, ID2, EOMES, MYC, LIF, PAX6, HAND1, HLA-G, SOX2, GDF3, POU5F1, SALL4, SOX17, PDX1, ID1
